Paper: PMC3541209
Gene lists read by software from the paper's tables and supplementary files (Rummagene). Names were converted to human gene symbols, whatever the organism studied; row order is not kept.

Column: 1755-8794-5-53-S1.xls-Sheet1-Unnamed_4
Caption: t-tests in muscle specimens of myositis patients compared with non-neuromuscular disease patients (Additional file **1**)  Additional file 1Table S1. 837 differentially expressed transcripts in myositis compared to normal controls  Click here for file
Genes (558): ADAP2, EFCAB7, CLIC1, AKR1C3, GNG2, LONRF2, IGL, WARS1, LHFPL2, MAMDC2, PPIB, GCH1, CCN2, USP25, SRGN, PENK, TYROBP, EVI2A, SNX10, HLA-G, RNASE1, CCL4, TAGLN2, PEG10, CLIC4, SNX20, ANXA1, PLAAT4, IFI30, BBLN, MCUB, CST3, LRRN3, CCNG2, FAM111A, TNFAIP3, ARPC5, BASP1, XAF1, ZMYM6, GOLM1, SELPLG, ERBB3, PEBP4, SAMD9, BLNK, C3, MLKL, CYLD, PLAAT1, HLA-DRA, OAS3, ATP2B2, MYH10, APOBEC3G, GPX8, CTSK, IL2RG, GEM, TRIM38, FST, CCL13, ALOX5, RAP2B, HLA-C, EZR, BGN, LOXL1, MMP2, CASP8, ASPN, MVP, CUL3, PLA1A, APOL6, TNC, THBS4, CSTA, CXCL9, RGS1, BCAT1, HLA-E, PRCP, COL5A1, CCR5, DAB2, HACD4, G0S2, AGTRAP, MTHFD1L, SAT1, ARL4C, TPP1, ABRACL, VAMP8, TLR3, HPGDS, RHOBTB1, HLA-A, ARHGAP9, SRGAP2C, MPEG1, TNFSF13, KCNB1, RGL1, NNMT, IFIT5, CD27, SAMHD1, NCAM1, LY86, ETV5, COL4A3, XRCC4, B2M, IFITM1, CD53, CD86, HMGN1, AHR, SAMD4A, SFXN3, SLC39A8, TBX1, CPM, PNMA8A, LRRC17, CLEC10A, TNFAIP2, GXYLT2, KYNU, CCDC80, NES, CDH11, SYTL2, MYH8, DENND2D, BTN3A3, HLA-DMA, IFI44L, KLF10, CILP, SLAMF8, PRPS2, LCP2, FGL2, UPK3A, RAC2, LY6E, RAB31, ARGLU1, PTPRC, TRIM69, CHRNA1, FYB1, ATF3, LARP6, MPPED2, CARD16, TYMS, PIK3R1, LGMN, ATP8B2, CKAP2, NR1H3, NOS1, SP140L, CCL18, DOCK11, SLC15A3, CD44, LYN, MYOF, PAG1, GPSM2, CXCL16, IFIH1, MYH3, PTPRJ, EXOSC6, FYN, GPR34, WIPF1, EPB41L3, STK17B, DHRS7C, IFI16, FOLR2, IRF1, CDKN1A, CYP1A1, TDO2, C1QA, CXCL13, CXCL11, MAP1A, CYBB, TAP2, CAVIN3, PSME1, KLHDC7B, MS4A4A, HNMT, GMFG, CORO1A, TNFSF10, MEST, APOL4, STAT1, MREG, KDM6A, ASB4, PLXNB2, LAIR1, PLEK, COL1A1, CALML6, CTHRC1, IRF9, GBP1, SAMD9L, LPXN, PCK2, SP110, PRUNE2, F13A1, DTNA, HAVCR2, VCAM1, CST7, C1QB, TPM2, GNB4, SYK, OLFML3, OTUD1, TMC8, CD74, MS4A7, IL18BP, PREPL, ZC3HAV1, C3AR1, PLTP, CSF1R, SAMSN1, SLCO2B1, FPR3, IKZF1, DOCK10, GIMAP2, LXN, IQGAP2, CTSS, UCP2, IL10RA, POSTN, CCL5, LCP1, PCLAF, C2, FCGR2A, CTSH, MICB, IDO1, P2RX4, GLIPR1, PRF1, BTN3A1, HCLS1, CD84, LY96, KCNJ12, PSMB8, DRAM1, ALCAM, CDC42SE2, CTSC, TNFSF13B, CLEC7A, CDKN2B, BTN3A2, CASP4, PARP9, DAPK1, COL5A2, LOXL2, CIMAP1B, FN1, IGF1, MARCKS, CD99, PARP12, CD52, RTP4, TMEM176B, COTL1, SLC9A9, CENPV, IFI44, UBE2L6, BATF2, COL1A2, ITGB2, S100A10, SP100, CHRND, S100A11, ZEB2, THY1, TAP1, TPPP3, DNAJC21, PIK3CD, CD209, NLRC5, TUBB6, ZBTB18, TLR8, ARHGAP30, SH3BGRL, MX2, S100A2, ARPC1B, GPR137B, ACSL5, S100A6, CHN2, IFI27, LIPA, MLLT11, EMILIN2, BID, CHN1, KLHL23, SHFL, F2R, CD163, GZMA, CASP1, HLA-DRB1, SH3BGRL3, CD48, RNASET2, SLAMF7, TFEC, TGFBI, GPM6B, SLC22A3, OASL, FAS, IFIT3, PSMB9, C1orf162, MYBPH, PHLDA1, SIGLEC1, CALHM6, PFKFB1, NMI, THEMIS2, PPM1J, UBA7, VASH2, BST2, CKS2, NQO1, CRIP1, SEL1L3, TUBA1A, CXCL10, TLE1, HLA-DQB1, HSDL2, ACTC1, CD37, FCER1G, SMCO1, PLCB1, PARP14, TMSB10, CMBL, ABI3BP, IRF8, TRIM7, RIPK2, PRDM1, HES1, TXNL1, TMEM52, C14orf132, HLA-F, CFAP95, CCR1, RPL22L1, MGP, FKBP11, DTX3L, SLC38A6, VSIG4, HLA-DPA1, CD14, HLA-B, ADA2, CAPN6, SMAP2, DDX60L, CCL19, TAPBP, NKG7, ARHGAP15, TRIB3, GZMB, CUL2, RASSF2, SHTN1, H2BC12, CD2, IFI6, SERPING1, PDE4D, PARP8, LILRB2, ATP10D, STING1, CD4, SERPINE1, CCL2, TSPAN8, RNF125, HPS3, DCLK1, RNF157, TBC1D9, TNNT2, CMTM6, HSPA6, TRIM14, CFB, LGR5, C1QC, GZMK, CCL8, MYD88, MX1, OAS1, RPS15A, CEP15, OAS2, IL2RB, BIRC3, EVI2B, HLA-DPB1, LCK, PIP4K2A, DOCK2, OCIAD2, RRM2, BARD1, IL32, KDELR3, SRPX, MIF, RNASE6, ADCY7, GRB10, TP53I3, TYMP, APOL1, MXRA5, CD47, ID2, SASH3, ITGAM, JCHAIN, ART3, CAPG, GBP2, RAPH1, SCPEP1, APBB1IP, TCEAL7, TRIM22, TGFB1, NCF2, RUNX3, TRA, ITGA4, LMOD1, RABGAP1L, RNASEL, IFIT2, LAPTM5, MYLK2, C1R, EHD4, C1S, ARHGDIB, NPL, AGMAT, VIM, GLMP, AQP3, SLA, ST8SIA2, KLRK1, PLPP5, DDX60, MYO5A, RBM47, HCK, IFI35, PARP4, AIF1, SLC7A7, LIMA1, ISLR, HLA-DMB, PYCARD, HERC5, FAT1, MYL4, LGALS3BP, TNFAIP8, PPFIBP2, EMB, EMP3, PLEKHA2, TFRC, S100A4, TNFAIP6, ZWINT, CMKLR1, C1orf105, MN1, S100A13, EPSTI1, CYBA, PAQR8, SLC7A2, CXCR4, TTN, DOCK8, MYORG, RNF150, TNFRSF21, PSME2, LRRC2, MARCHF1, MS4A6A, PIK3AP1, CTSB, TIMP1, NPC2, ISG15, GRAMD2B, CCN1, ISG20

Column: 1755-8794-5-53-S6.xls-Sheet_1-Unnamed_1
Caption: of 740 over-expressed mRNAs remained over-expressed after adjustment with the infiltration index (Additional file **6**)  Additional file 6Table S5. Overexpressed transcripts after adjustment with the leukocyte index  Click here for file
Genes (23): C1QB, CCL8, MS4A4A, IGL, PLAAT4, MYBPH, GBP1, TNNT2, CCL5, POSTN, MS4A7, JCHAIN, MYH8, PSMB8, CXCL9, CCL18, CXCL10, CCL13, ACTC1, C1QC, STAT1, MYH3, CXCL11

Column: 1755-8794-5-53-S5.xls-probes-Unnamed_1
Caption: very similar profiles (Figure 2A) and were enriched with immune response-related genes (Additional file **5**)  Additional file 5Table S4. List of the gene members of the clusters A-E  Click here for file
Genes (85): CD37, BLNK, STK17B, FCER1G, LAPTM5, LCP2, PARP14, GPR137B, SHTN1, RGS1, IQGAP2, DOCK2, SAMD9, EVI2B, GBP2, NPL, IFIH1, WIPF1, LGALS3BP, HLA-DQB1, DDX60, HLA-B, ITGA4, TNFAIP8, GZMK, KYNU, CYBB, CD48, OAS1, IL2RG, SLAMF7, HLA-A, CD86, ARHGAP30, ALOX5, HLA-G, TLR8, GZMA, ITGB2, EPSTI1, ADA2, GNG2, HCLS1, TMEM176B, ITGAM, NLRC5, IFI27, HLA-DRB1, GLIPR1, COTL1, CD53, MREG, HLA-DMB, NKG7, KLRK1, CD2, DOCK10, RBM47, HLA-DPB1, SLAMF8, SP140L, CXCR4, IKZF1, CD84, CCR5, HLA-C, TAP1, CTSS, BTN3A2, IRF9, IFIT5, LCK, CARD16, HLA-F, DOCK8, PTPRC, FYB1, RTP4, IL10RA, ISG20, LCP1, PARP12, MPEG1, EVI2A, CD52

Column: 1755-8794-5-53-S7.xls-sheet_1-Unnamed_4
Caption: Subclass-specific transcript analysis following adjustment for leukocyte infiltration (Additional file **7**)  Additional file 7Table S6. Subclass-specific overexpressed transcripts after adjustment with the leukocyte index  Click here for file
Genes (19): PSMB8, GBP1, IGL, CCL18, CXCL10, MYH3, MYH8, CCL5, OAS1, EPSTI1, CXCL9, ISG15, JCHAIN, IFI6, POSTN, HLA-DQA1, CXCL11, IFIT3, STAT1
